Gene lists read by software from the paper's tables and supplementary files (Rummagene). Names were converted to human gene symbols, whatever the organism studied; row order is not kept.

Genes (328): CCL3 GSTO2 AFF3 CD86 INO80 SCIMP MYO1D BAIAP3 ZNF525 SLC12A7 CTSB IFI6 ANGPT1 PCCB MBNL1 GFI1 SLC5A11 SENP7 CYP4V2 SNX7 TRIM32 OLFM1 TNFAIP6 APCDD1 ZNF366 TXNDC5 MAOB P2RX7 AKAP12 ZNF263 ATP1A4 MAN1C1 TTC33 PSAT1 SLC25A25 TRAPPC3L XBP1 TIGD7 NKX3-1 CHURC1 DEPDC1 MAPT ADAM20 BTN3A2 MAP4 LRRC2 CD274 MRPL43 IFNG TMEM18 BTNL8 TNFRSF17 PERP CCK LILRA3 IL4 SLC43A3 DYNC2LI1 OCLN RAB11FIP5 ME1 PAM PGK1 NGRN CHCHD3 PPIC SFRP2 CD300E TMEM108 STYK1 IFT52 CRY1 KRT5 ANK3 GLDC ROR1 PLEKHA5 CEP85L PPP1R9A SLC6A19 KLHL18 KCNIP4 SHMT1 VTI1A SPTB BLOC1S4 MAGEE2 GBP3 ERMN NRG1 SIRPA SLC25A41 GYPE TPO FGFBP1 UTS2 TSC22D3 ADGRG5 LPIN1 STAC3 COL18A1 HBZ MAN2B2 IFT81 MEX3B AGAP1 CCDC171 SYNE1 GRK1 OSGEPL1 ZSCAN22 DAG1 UBE3C SEC24C CD1D CIP2A PITHD1 XKR3 LTF CYP26B1 CPNE1 FANCC CSMD3 RTN1 PPP6R1 B3GAT1 CCSAP L3MBTL1 ANKMY1 FAM110C NFRKB POC1A FCRL5 TDRKH ACTA1 GLS KATNIP NRTN HGF FASLG MCFD2 RAB38 AFP BTD PSAP FGF13 HBG1 AGAP4 GOT2 TAGLN WLS CRK GSTM3 DDX24 ZNF559 TAF5L PCDHB11 GRAMD1C CLEC4F SACK1A CERS5 PLCL1 FGF7 VPS26B AFG3L2 LPCAT1 DKK3 ANAPC7 CSRP2 GPR132 TANGO2 KRT72 PDE6C DMC1 TP53RK PEX6 APOBEC3G PIGC ZNF385D CCR2 TACSTD2 CDKL1 NID2 PDE4DIP TRIM63 AQP3 OR2W3 SMPD4 NCBP2 TUBA1C MYO6 STBD1 IGF2 KRT77 JAKMIP1 P3H3 TIGD4 KIR2DS4 FLVCR2 MAPKAP1 HBEGF PRUNE2 TENT5C JCHAIN BMP8A AGBL5 OR4C3 YARS1 C20orf96 PCSK6 ZSWIM8 DENND2B STARD9 NAP1L3 CXCR6 MCOLN3 ITM2C MYCT1 DEFA4 IL3RA TOR3A PTPRM SMDT1 DIP2A GSTT1 PCSK4 TRPC1 FAM221A ZC2HC1A STARD4 ARSD PEX5 MSR1 SNX12 MPPED2 TP63 MBTPS1 OLFM4 ZNF365 NEFL CT45A1 LTBP2 NELFCD AP3B2 ZSCAN4 ZNF678 WDR1 PKP4 KBTBD4 APOBEC3A CFAP161 MEOX1 TSPEAR NDUFA10 ZNF224 ZDBF2 STK35 SPAG17 SRP9 CHMP5 MRFAP1 S1PR5 ZNF804B ASS1 NCKAP1 SIRAL2 TFDP2 GGT5 WNT8A SYNM RFLNB KCNJ8 ZSCAN18 LURAP1 CNDP2 TCEAL9 HMBOX1 SLC14A1 ITGAD MXRA8 MMP1 LNX1 ITGB4 GOSR2 MARCO CCL3L3 ABCC3 HAND1 DOCK4 LRP12 CHST14 TPRG1 CD248 TCIM RPS26 HP ABHD12 CCR1 CEACAM8 KIR2DS1 S100B IRX5 MYOM2 ADARB2 ZFHX2 BTNL3 CSMD1 TTYH2 PTPRO TXNDC11 GDNF ROPN1B PSEN2 SEC14L5 HSD11B1 LAPTM4B HLA-G NUAK1 TOX PGS1 ECM1 MIA2 ZNF75D PLAAT2 FEN1 TNIP3 HLA-DQA1 ZNF544
Column: pone.0092031.s001.xlsx-Supplement_1-Unnamed_4
Caption: all time-points. A list of all these differentially expressed probe sets is provided in **Table S1**  List of differentially expressed probes between athlete and control subjects across all time-points. (XLSX)  Click here for additional data file

Genes (34): ZMYM1 ZBTB1 RPL17 POLR2K RPL9 ZFYVE16 COX7B RPS3A RPL36A TPO APOBEC3A ZMAT1 SUB1 RPL31 CENPQ RPS24 RPL7 SNRPG RPL34 RSL24D1 UQCRB COMMD6 RPL22L1 TRPC1 OCLN PFDN5 RPL26 RPS7 EGFL8 RPS27L NDUFA5 CLEC2B COX16 PFDN4
Column: pone.0092031.s005.xlsx-Supplement_5-Unnamed_4
Caption: at all three time-points. A list of these similarly regulated genes is provided in **Table S5**  List of genes similarly regulated between athlete and control groups at different time-points. (XLSX)  Click here for additional data file

Genes (13): GSTT1 SEC24C HBZ BTNL3 AFG3L2 BRD3 CPNE1 KRT5 LTF HSPA1A PIGC ITM2C S1PR5
Column: pone.0092031.s005.xlsx-Supplement_5-Unnamed_8

Genes (36): SLC12A7 BTNL3 FEN1 FASLG EIF2S2 MBTPS1 CSN3 GSTT1 SLC6A19 CEP85L LPIN1 HBZ KHDC1 BRD3 GMDS SEC24C SLC5A11 RER1 LTF KRT5 LRFN2 ITM2C TFDP2 INO80 PRF1 TXNDC11 PIGC SLC43A3 HSPA1A FOS OLFM4 CPNE1 AFG3L2 LPAR5 S1PR5 PAX9
Column: pone.0092031.s002.xlsx-Supplement_2-Unnamed_4
Caption: control groups before exercise at time-point T1 (entire list of differential genes provided in **Table S2**)  List of differentially expressed probes between athlete and control subjects at time-point T1 (before exercise). (XLSX)  Click here for additional data file

Genes (395): DEPDC1 ZMAT1 MYO5B ZNF140 ANKRD13C KRT77 PHF6 DLGAP5 HMGB1 FASLG NFYB CAPZA2 ZMAT4 RPS24 KTN1 ATAD2 ZNF404 GIN1 CDC42BPA ANP32E AKAP12 SNRPG APIP ZNF700 CCNT2 PLAAT2 FBXL3 ZNF600 ADAMTS20 GATA2 NDC80 CAND2 HMGCS1 TAF9 ERLIN2 TIGD7 MPPED2 C10orf88 STYK1 INSR PFDN4 SH2D1A KCNH8 ANKRD49 ZNF26 TCIM HIGD1A ME1 WBP4 DRC8 CD160 XRCC4 TRIM6 INSIG2 ZWINT KCTD3 TRUB1 RSL24D1 PFDN5 CENPE BTBD8 DRC9 ADAM20 ENPP4 BIRC2 LOC389831 SESN1 SEC14L5 CFAP161 CUL3 NMU EEF1A1 DUSP19 EEA1 HGF ETAA1 DEFA4 VIPR2 DYNC2LI1 LARP7 YWHAZ RABL3 TSGA10 KRT72 TPO ZNF493 APOBEC3A TSPAN2 GGTA1 PSD3 DMC1 CGRRF1 RPL23 OLFM1 SC5D CCDC82 WASHC4 RPS27L CD200 ZNF268 COMMD8 MBNL1 AP1AR CD109 CENPC HAT1 OR52K2 CLK1 ITGAV PMS1 CXCR6 TFDP2 GABRG2 NUDT21 JMJD1C CLEC2B ZNF439 MOB4 EIF3E HSPA14 PRPF39 BSN SCML1 DPM1 DPH5 COMMD6 ANKRD12 LEMD3 LPIN1 EAF2 CCDC112 FSTL4 LPL RANBP6 MICU3 SPRY2 ZSWIM1 GOLT1B SULT4A1 TPT1 DOCK11 ZNF365 RPS7 ATP5F1C CEP57 ZNF302 DCTN6 PHTF2 IFNG IFI44 GPALPP1 PIGY ERG PTPN13 MIA3 ARL5A IGF2 KRCC1 NLRP9 RPL7 RPS3A JRKL ZC3H15 ZNF451 RNF182 PTPRT PPBP ZNF449 ADAM9 ZFY LNPK RAB38 SMC3 EMC2 PPM1B ABCD3 U2SURP BLOC1S6 SLC10A7 IFT57 IFTAP HELQ CDKN3 ITGB1 SGPP1 CSRP2 SCAMP1 RGS18 ERI2 ARHGAP12 ZFP1 LEPR NDUFA5 ZMYM1 ATP8B4 CEP290 HLA-DQA1 HAUS1 RWDD1 ARL1 SANBR EEF1E1 HSD11B1 MAOB NCBP2 ARL13B ZNF24 SLC5A11 RAB3C LSM8 SACS TXLNB UPF3A BCLAF3 EPS8 FAM199X SLC25A24 TVP23B APCDD1 TNFRSF17 IL1RAP CYP26B1 OCLN SCHIP1 BTNL8 GSKIP KPNA5 SENP7 CFHR1 PIGW ISCA1 KCNK17 RLIG1 RPL22L1 FAM3C UQCRB CIAO2A STARD4 IER3IP1 CAPS2 DNAAF4 CLIC4 TATDN1 ECT2 SHLD2 ZNF37A CHMP5 METAP2 FAM221A POLR2K B2M CFHR3 UBE2Q2 HACE1 SHTN1 RPL34 DKK3 DYNLT3 ACTR6 CENPQ MTERF1 ZNF485 DBI ZFHX2 GBP3 ADAMTS6 RPL26 RGL3 PTPRO LRRC40 CFH GON7 MTX2 LRP12 LRRC2 CABIN1 SP3 METTL18 PLRG1 PGAP1 LRRC39 FGFR1OP2 SUB1 SPRED1 RLN1 CYP4V2 PDCD10 ITGB3BP LURAP1 ADD3 OBI1 ANXA3 LPAR6 SRP9 YOD1 VPS50 TRPC1 SLC35A1 NCAPG DPY19L4 COX7B SPDYA CARF ATP5MG FAM133B EGFL8 MYOM2 RWDD3 PEX3 PRKCZ CCL3L3 ZNF280D DOCK4 PSMC6 BCL2A1 UFL1 TPMT RPL31 SMC6 ZNF267 RAP2A TRMT13 CEP85L HOOK1 OLFM4 LAPTM4B ZNF92 PI4K2B CCDC91 TRIM36 HMMR PSMD10 RAB3IP IDI1 TMEM168 UTS2 NTSR1 JCHAIN ITGAD DCAF13 RPL9 CEACAM6 UTP23 TTN SAG EIF1AY TMTC4 PSMA4 DRC2 ZFYVE16 UBXN8 ZDBF2 TTC33 ZNF624 QRSL1 ZNF283 PDK4 BET1 SERPINA3 ZNF180 RHOU MYCT1 RPL36A NCKAP1 NSMCE3 STBD1 XKR3 HNMT ZNF644 TMCO1 RPL17 COX16 S100B ARHGAP18 NKX3-1 SGO2 RPL21 EP400 TMPO PGBD1 MANEA ATE1 ZNF420 BAIAP3 TMX1 HTR2A SCOC BTN3A2 DEK MOB1B GTPBP10 PRUNE2 ZBTB1 E2F7 PDGFC
Column: pone.0092031.s003.xlsx-Supplement_3-Unnamed_4
Caption: genes were found to be differentially regulated (fold change>1.5; FDR<10%) between the two groups (**Table S3**)  List of differentially expressed probes between athlete and control subjects at time-point T2 (immediately after exercise). (XLSX)  Click here for additional data file

Genes (195): ZC2HC1A JCAD GTSE1 ZMAT1 SCN3A ZBTB1 RPL7 RPL22L1 ALAS2 COX6C OR4C3 APOBEC3A C21orf58 SNRPG OR8D2 PRSS36 CPNE1 PAPSS2 RNF150 OPN1SW CYP26A1 TRPC1 P2RY14 NOVA2 SPTB OCLN CLC ITM2C H1-0 ACTL7A CHML FPGT B3GNT6 BPIFB2 C20orf141 CECR2 OLFM4 ZNF518A DBP CSTA HAND1 SIRAL2 PFDN5 RPL34 HMX2 COMMD6 GSTT1 SHPRH RAVER1 MYOG GLDC SRSF1 RPL9 GRAMD1C NUMBL CT45A1 PROP1 FETUB PGS1 DST HMBOX1 NDUFA5 DDX24 KIR2DS1 RARA PXDC1 CXCR2 COX7B KEL HSPA1A CIP2A LPCAT2 COPS2 CXCL8 KRT5 ESX1 LIN9 TNS1 B4GALNT1 ZFYVE16 RPS3A POLR2K DEPP1 S100A8 MAP3K19 RPS24 PRPS1 ORMDL1 RPS17 SLC5A11 DRC1 IRAG1 OXR1 CTDSPL MYO1B KLRC1 KCNK9 TENT5C RNPEP MC2R SFRP2 HMGB2 YBX3 EFHC2 FANCD2OS ZMYM1 TOMM7 NUAK1 PCDHB4 IPO7 GSTM3 ZSCAN4 UBQLN1 FAM131C COX16 DENND2B BTNL3 GPR132 MAP4 DDI1 CENPQ RPL17 SEC24C RPS27 S1PR5 LSM3 EVI2A TRIM58 TNP2 CFC1 OR2W3 TANGO2 GRM2 CLEC4D SUB1 LPIN1 RERG GIPR CEP112 FOXO3 SPACA3 EGFL8 PFDN4 GRIN1 SLC4A1 PSAP MBTD1 SLC14A1 SHMT1 RPS27L MCOLN3 TAFA2 TMPRSS9 KCNIP4 MRPL47 KLRC2 BRD3 RPL36A IFI6 RPS7 DCAF6 SLC38A5 OR5AP2 CYP3A43 SELENBP1 CABP5 UQCRB BRD4 UGT2A1 F10 ZER1 POU4F2 D2HGDH TRDMT1 CPLX2 CTSB LTF RPL31 SDK2 ZNF678 CLEC2B RSL24D1 RPL39 NPSR1 TPO PIGC E4F1 SPA17 CSMD3 AFG3L2 ANK1 HBZ GHRHR RPL26 CHURC1
Column: pone.0092031.s004.xlsx-Supplement_4-Unnamed_4
Caption: probe-sets representing 234 genes were altered (fold change>1.5; FDR<10%) between the athletes and controls (**Table S4**)  List of differentially expressed probes between athlete and control subjects at time-point T3 (24 hours after exercise). (XLSX)  Click here for additional data file

Paper: PMC3958411
